Gene lists read by software from the paper's tables and supplementary files (Rummagene). Names were converted to human gene symbols, whatever the organism studied; row order is not kept.

Genes (513): HBG1, DGCR8, CYP3A5, SLC22A17, APP, SLC39A4, ETFDH, POLE, PLOD3, LPO, SFXN5, NDUFA1, PARK7, GFUS, ATP5IF1, CYP4F12, SDHA, DNA2, GSR, CYC1, SLC39A6, NGB, RIOX1, SLC25A37, RSAD1, P3H1, SLC6A3, TMPRSS6, FTMT, BBOX1, ADH5, NR1D1, DEGS1, GSK3B, SLC25A38, GLDC, DAO, RXRA, SDHD, GUCY1A2, COX15, HBQ1, MTRR, PTGS1, STEAP2, FRRS1, CYP17A1, NDUFS5, SZT2, PPEF2, ATP6V1D, CYP11B1, AOX1, CYP1B1, MPO, DDX11, RFESD, NDUFS2, HMOX2, CH25H, SLC39A3, TET2, HRG, NDUFV1, FDX1, KDM3A, RRM2, SIVA1, CYP2C9, DUOX2, NQO2, CYP26A1, SLC11A2, CYP20A1, ALKBH2, ACAD9, NDUFS4, ATP6V1E2, NDUFA13, CYP4B1, TPH1, AKR1A1, NUBPL, TFR2, MELTF, SH3BGRL3, COX10, FLVCR1, PLOD2, NDUFA11, SLC39A1, ACOX1, NDUFB3, NDUFB6, CYP1A1, CYP2J2, NENF, COX5A, STEAP3, NECTIN1, NDUFC1, ALAS1, ALKBH8, NDUFAF1, MAOB, P3H2, CYP27B1, SLC25A28, AOC2, HYAL2, ME3, PPOX, ACADL, GLRX5, HPX, RGN, CYP4F3, MCOLN1, HSCB, EPAS1, CYP3A7, PHGDH, TMLHE, CYP27A1, ATP6V0E1, HIF1AN, STEAP4, AKR7A2, CISD1, EGLN1, SNCA, HNF1A, CYB5R3, SFXN3, ETHE1, EGLN2, SLC25A39, PLOD1, WWOX, JAK2, ASNS, HEPH, GLRX, UGDH, SRI, NDUFB1, ATP6V0A4, RSAD2, ATP6V0A2, ACOX3, BRIP1, NDUFA3, HBA1, HEBP1, NOX4, CYP24A1, HBZ, NDUFC2, NTHL1, P4HA2, CCS, CIAO1, HAMP, MYC, NCF1, ALDH4A1, HJV, CYP2W1, AKR1B1, PICALM, SLC11A1, ETFA, SLC39A2, TPO, ATP6V1G1, CYP4F8, SLC30A2, CAT, CYP4F2, CDO1, CYP2C8, SLC30A7, TET1, ETFB, ACADVL, NDUFS3, SLC30A5, PHYH, CIAO3, CYBB, CYP26C1, ALKBH3, IDO2, LOXL2, CYP2A13, NT5E, FTL, GUCY1B1, CIAO2A, HTT, FXN, CYCS, ELP3, ASPH, NOS2, GCDH, ALOX15, CYP2B6, IBA57, PGRMC2, HBD, PTGS2, PPAT, CYGB, ACAD10, MIOX, MB, ABAT, ATP6V1B2, SOD2, BTBD9, SLC39A7, SLC30A10, ATP6V1G3, UGT1A4, PGRMC1, KLKB1, TTYH1, ATP6AP1, DDO, UGT1A1, TYW1, ALOXE3, NOS1, ALOX15B, DMGDH, FLVCR2, TMEM14C, AIFM1, UQCRFS1, CISD2, NDUFB7, ATP6V1A, CP, ATP6V0D1, RDH16, LCN2, NDUFA2, CYP2R1, CYP4A11, CYP2S1, PTGIS, NDUFB9, CYP4A22, CYP21A2, RTEL1, CYP11B2, C3, NDUFA12, SLC30A8, ALOX5, BLVRB, CYB5B, XDH, BCL2, NUBP2, EIF2AK1, PRIM2, SOD1, DUOX1, ME1, CYBA, LCT, NFS1, ACLY, SLC39A12, TH, NOS3, FA2H, TSPO, FTH1, TYMS, CYP2U1, CYP2F1, ATP6V0A1, SOD3, PTGES2, CIAPIN1, AKR1C4, CYP2E1, NDUFB8, BDH2, EGLN3, CYP3A4, UQCR11, ACADS, HBB, TDO2, SLC30A6, AKR7A3, CDK5RAP1, ALOX12B, B2M, SUCLG1, ABCG2, SMAD4, ATP6V0B, PAH, NDUFB5, NUBP1, HACL1, ATP7A, NEO1, SCARA5, SFXN4, JMJD6, CYP8B1, NDUFA5, AIFM3, FOXRED1, GDF2, CALR, IREB2, REV3L, NDUFV2, CYP46A1, SUOX, EXO5, HFE, POLD1, RIDA, GLRX3, SLC39A11, NDUFA6, OGFOD1, ALDH2, UROS, PAWR, PDX1, UROD, SGK1, P4HTM, CYP7A1, ACOX2, ALAS2, APLP1, RRM1, SDHC, MUTYH, CYP4X1, ME2, POLA1, PXDNL, STC2, CYP1A2, NDUFA7, TFRC, SC5D, BIRC5, CYP39A1, SFXN1, CYP2D6, PGAM2, NDUFS6, GPX2, HBE1, POR, NOX5, TFF1, NQO1, CYP19A1, NDUFS1, CYP2C18, SLC30A4, SFXN2, ACOXL, NDUFS7, LMO2, ABCB7, P3H3, DHDH, CYP4Z1, TF, HSD17B6, ALAD, ATP6V1F, TXNRD1, IVD, SCD, P4HA3, FAXDC2, ATP6V1G2, ATP6V0C, ISCA1, BMP6, TNF, ISCU, RPS3, TXNRD3, NDFIP1, ATP6V1E1, ATP6V0D2, SLC40A1, SRD5A1, CYB5A, NDUFA9, TCIRG1, BLVRA, GUCY1A1, PPT1, DHRS3, IDH3B, EPB42, CYP2C19, FECH, NDUFAB1, CYP7B1, NCF2, ADGB, QDPR, ATP6V1C2, FBXL5, MDM2, TFAP2A, CYBRD1, TBXAS1, ALKBH1, ATP6V1C1, NDUFV3, STEAP1, ISCA2, CYP11A1, NDOR1, CYB561, SLC39A10, P4HA1, SDHB, ACAD11, HMOX1, CYP2A7, CYP3A43, CYB5D2, CIAO2B, NDUFB10, COX11, BACH1, IDO1, ACO1, ACAD8, AHSP, TTC7A, NFE2L1, ATP6V1H, NDUFA8, NDUFB2, LIAS, AMBP, LTF, CYP4V2, GLRX2, HIF1A, TKT, DRD2, C1QA, ADI1, ATP6V1B1, SLC39A13, CYP51A1, CPOX, MOCS1, ERCC2, CCND1, DPYD, NFU1, FTHL17, COXFA4, TPH2, CBS, RRM2B, CYP26B1, SLC39A14, ATP6V0E2, NDUFS8, FKBP1A, CYB5R4, ACADSB, SLC30A1, CCNB1, ACP5, OGFOD2, ACADM, PHF2, NDUFB11, CDKAL1, ACO2, GSTP1, ALOX12, APLP2, PPEF1, CYP4F11, HAAO, PDF, EPX, MMS19, RHAG, APBB1, MSMO1, SLC46A1, CYP2A6, SRC, HMBS, HBG2, ABCB6
Column: jciinsight-4-98867-s174.xls-TableS3-Unnamed_1
Caption: Supplemental Table 2

Paper: PMC6538345
